Paper: PMC8252414
Gene lists read by software from the paper's tables and supplementary files (Rummagene). Names were converted to human gene symbols, whatever the organism studied; row order is not kept.

Column: PATH-254-20-s002.xlsx-Table_S1-Table_S1_List_of_genes_on_custom_capture_panel_for_gynecologic_malignancies_including_endometrial_cancer
Caption: questionable biological significance (e.g. large loci such as MUC16) were excluded (supplementary material, Table **S1**)  Table S1. List of genes on custom capture panel for gynecologic malignancies including endometrial cancer  Click here for additional data file
Genes (78): STK11 SPOP NF1 BRAF CDKN2B EP300 PMS2 ATR PMS1 EGFR KIT ESR1 FOXA2 NRAS RASA1 SOX9 MTOR JAK1 ZBTB7B TP53 MSH2 DYRK1A MDM2 FGFR3 BRCA2 NBN LIMK2 TAF1 SMAD4 AKT1 MED12 ATM HLA-A DICER1 ARID5B SOX17 CCNE1 PIK3R1 POLE POLD1 CCND1 TPTE MAX EPCAM PALB2 CTNNB1 PTEN SIN3A TCF7L2 SMAD2 PPP2R1A METTL14 APC ABI1 MSH6 PIK3CA ARID1A FOXO1 KRAS FGFR2 CDKN2A FOXL2 ATRX BAP1 SMARCA4 RPL22 RB1 NFE2L2 CHD4 ERBB3 MLH1 ERBB2 MYC BRCA1 CDK12 ING1 FBXW7 CTCF

Column: PATH-254-20-s005.xlsx-Table_S3-Unnamed_2
Caption: V411L AF was 0.0 (undetectable) at bx−1 (diagnosed as proliferative endometrium, supplementary material, Table **S3**)  Table S3. Confirmation of HTS data and detection of mutant clones by IHC  Click here for additional data file
Genes (6): TP53 ARID1A MLH1 MSH6 PMS2 PTEN
